Paper: PMC5866835
Source: Rummagene, which extracts columns of genes from supplementary tables. Genes are given as human symbols even where the study used another organism, and not in the table's order.

Column: 204_2017_2119_MOESM1_ESM.xlsx-Supplementary_Table_4b-Upstream_Regulator
Caption: Supplementary material 1 (XLSX 1433 kb)
Genes (1737): A2M AATF ABCA1 ABCB4 ABCB6 ABCG5 ABL1 ABLIM1 ABLIM2 ABLIM3 ABRA ACACA ACACB ACAT1 ACLY ACOX1 ACSL4 ACTA2 ACTG1 ACTL6A ACVR1C ACVR2A ACVR2B ACVRL1 ADAM10 ADAM12 ADCY5 ADCYAP1 ADCYAP1R1 ADIPOQ ADIPOR2 ADM ADORA2A ADRA1A ADRA1B ADRA1D AGA AGER AGPS AGRP AGT AGTR1 AGTR2 AHCTF1 AHR AIF1 AKNA AKR1B1 AKT1 AKT3 ALB ALDH2 ALDH3A1 ALKBH5 ALOX5 AMBN AMER1 AMH AMHR2 ANG ANGPT2 ANP32A ANXA2 ANXA5 ANXA7 AP2A2 APAF1 APBA1 APBB1 APBB2 APC APH1B APOA1 APOBEC1 APOE APP AQP11 AQP7 AR AREG ARG1 ARHGAP21 ARHGAP24 ARHGDIB ARID1A ARID1B ARID5B ARNT ARNT2 ARRB2 ARSA ASCL1 ASCL2 ASXL1 ATF1 ATF3 ATF4 ATF5 ATF6 ATF6B ATF7 ATG7 ATIC ATM ATN1 ATP1A1 ATP2A1 ATP2A2 ATP2B2 ATP7B AURKA AXIN1 AZGP1 BACH1 BACH2 BAD BAG1 BAG3 BAG6 BAIAP3 BAK1 BANP BARD1 BAX BCAR1 BCAS2 BCAS3 BCL2 BCL2L1 BCL2L12 BCL3 BCL6 BCL6B BDNF BECN1 BGN BHLHA15 BHLHE40 BIRC2 BIRC5 BIRC6 BLM BMAL1 BMI1 BMP10 BMP15 BMP2 BMP6 BMP7 BMPR1B BMPR2 BNIP3L BOK BOP1 BRAF BRAT1 BRCA1 BRCA2 BRD2 BRD4 BRD7 BRF1 BRIP1 BTC BTG2 BTK BUB1B BUB3 C1QA C3 C5 CACNA1C CACNA1S CADPS CALCR CALR CAMK2N1 CAMK2N2 CAMK4 CAPN2 CARM1 CARTPT CASP1 CASP3 CASP9 CASQ2 CAST CASZ1 CAT CATSPER1 CAV1 CAV3 CBFA2T3 CBR1 CBX1 CBX2 CBX3 CBX4 CBX5 CCDC80 CCK CCL3 CCL3L3 CCL4 CCL5 CCN1 CCN2 CCN4 CCN5 CCNA2 CCND1 CCND2 CCNE1 CCNI CCNK CCNL2 CCNT1 CCR5 CCT5 CD2 CD209 CD24 CD247 CD28 CD36 CD38 CD3E CD40 CD40LG CD44 CD5 CD53 CD80 CD8A CD99 CDC20 CDC23 CDC42 CDC7 CDC73 CDCA2 CDCA7L CDH13 CDH4 CDH5 CDK1 CDK10 CDK11B CDK2 CDK4 CDK6 CDK9 CDKN1A CDKN1B CDKN2A CDKN2B CDT1 CEBPB CEBPE CEL CELA2A CELF1 CERS2 CFLAR CFTR CGGBP1 CHD4 CHD5 CHEK1 CHEK2 CHGA CHRM1 CHRM2 CHRM3 CHRNA3 CHRNA7 CHUK CIAPIN1 CINP CIP2A CIRBP CKLF CKS1B CKS2 CLCA2 CLDN1 CLOCK CLTC CLU CNGA3 CNGB3 CNOT6L CNOT7 CNTF COL10A1 COL18A1 COL1A1 COL5A3 COL6A1 COL9A1 COMMD1 COMMD3-BMI1 COP1 COPS3 COPS5 COPS7A COPS7B COPS8 COX6A2 CREB1 CREB3L2 CREB3L4 CREBBP CREM CRY1 CRY2 CSF1 CSF1R CSF2 CSF2RA CSF2RB CSF3 CSNK2A1 CSRP3 CTBP1 CTDSPL CTF1 CTH CTNNB1 CTNNBIP1 CTR9 CTSK CUL1 CUL4A CUL4B CUL7 CUX1 CUZD1 CX3CL1 CXCL8 CXCR1 CXXC1 CYB5R4 CYLD CYP19A1 CYP1A1 CYP1A2 CYP1B1 CYP51A1 CYTH1 CYTH3 DACH1 DACH2 DACT3 DAPK2 DAPK3 DCAF1 DCN DCX DDB1 DDB2 DDIAS DDIT3 DDR1 DDX17 DDX20 DDX25 DDX3X DDX5 DECR1 DGAT2 DGCR8 DHCR7 DHX8 DHX9 DIABLO DIAPH1 DIAPH3 DICER1 DIO3 DKK1 DLC1 DMAP1 DMRT1 DMTF1 DNAJB4 DNAJB6 DNAJC3 DNASE1L3 DNM1L DNMT1 DNMT3A DNMT3B DOCK8 DPAGT1 DPP3 DPY30 DRD1 DRD2 DSG1 DSG2 DST DUSP1 DUSP4 DUSP6 DVL1 DVL2 DYNLL1 DYNLRB1 DYRK1A DYSF E2F1 E2F2 E2F3 E2F4 E2F5 E2F6 E2F7 E2F8 E4F1 EBF1 EBF4 ECE1 ECSIT ECT2 EDEM1 EDN1 EDN2 EDN3 EEF1E1 EFEMP1 EGF EGFR EGR1 EGR2 EGR3 EGR4 EHD4 EHF EHMT2 EID2 EIF2A EIF2AK2 EIF2AK3 EIF2AK4 EIF2B3 EIF2S1 EIF3A EIF3I EIF4E EIF4G1 EIF4G2 EIF5A ELAC2 ELAVL1 ELF4 ELK1 ELK3 ELK4 ELL ELOA ELOVL5 EN2 ENC1 ENG ENO1 ENTPD1 EOMES EP300 EP400 EPAS1 EPB41 EPCAM EPHA2 EPHB1 EPHB4 EPO EPX ERBB2 ERBB3 ERBB4 ERBIN ERC1 ERCC1 EREG ERG ERN1 ERN2 ERO1B ERP29 ERVW-1 ESR1 ESR2 ESRRA ESRRG ETHE1 ETV1 ETV3 ETV4 ETV5 ETV7 EXOC3L1 EZH2 EZR F10 F2 F2R F2RL1 F7 FAAH FADD FAF1 FAM3B FANCA FANCC FANCD2 FAS FAT1 FBXL17 FBXO25 FBXO32 FBXW7 FDFT1 FFAR3 FFAR4 FGF1 FGF10 FGF13 FGF2 FGF21 FGF7 FGF9 FGFR1 FGFR2 FGR FH FKBP1A FKBPL FLT1 FLT3 FLT3LG FMR1 FN1 FOLR1 FOS FOSB FOSL1 FOXA1 FOXD3 FOXG1 FOXK2 FOXL2 FOXM1 FOXO1 FOXO3 FOXO4 FOXP3 FRK FRMD6 FRMPD1 FSTL3 FURIN FUT4 FUT9 FXYD1 FZR1 G6PC1 GAB1 GABRG2 GADD45A GADD45B GADD45G GAL3ST1 GALR2 GAPDH GAST GATA1 GATA2 GATA3 GATA4 GCG GDF10 GDF11 GDF15 GDF2 GDF9 GDNF GFAP GFI1 GFI1B GFRA2 GH1 GHR GJA1 GLI1 GLI2 GLIPR2 GMNN GNA11 GNA12 GNA13 GNAI2 GNAO1 GNAQ GNB1 GNB2 GNE GNG2 GNL3 GNRH1 GPAM GPC1 GPD1 GPER1 GPI GPR132 GPR37 GPR68 GPS2 GREM1 GRIP1 GRM1 GRP GRPR GSK3B GSTA4 GSTZ1 GTF2I GTSE1 H1-2 H1-6 H2AZ1 H3C14 H4C3 H6PD HADH HAO1 HAS3 HAVCR1 HAVCR2 HBP1 HDAC1 HDAC10 HDAC2 HDAC3 HDAC4 HDAC6 HDAC7 HDAC8 HDC HELLS HES1 HES6 HESX1 HEXIM1 HFE HGF HIC1 HIF1A HIF3A HINFP HINT1 HIPK2 HLA-B HLX HMGA1 HMGA2 HMGB1 HMGCR HMGN1 HMGN5 HMOX1 HNF1A HNF4A HNRNPAB HNRNPD HNRNPK HOMER2 HOXA5 HOXA9 HOXB4 HOXB8 HOXC8 HOXD3 HPGD HPSE HR HRAS HRH1 HS6ST1 HSD17B10 HSF1 HSF4 HSP90AA1 HSP90B1 HSPA5 HSPA9 HSPG2 HTR2B HTT HUWE1 IAPP ICMT ID1 ID2 ID3 ID4 IDH1 IDH2 IFI16 IFNA2 IFNB1 IFNE IFNG IFRD1 IGF1 IGF1R IGF2 IGF2BP1 IGFBP3 IGFBP5 IGFBP7 IKBKB IKBKE IKBKG IL11 IL15 IL17B IL18RAP IL1A IL1B IL2 IL24 IL3 IL31 IL33 IL4 IL5 IL6 IL6R ING1 ING3 ING4 ING5 INHA INHBA INHBC INS INSIG1 INSIG2 INSL5 INSR INSRR IP6K1 IPMK IRAK4 IRF1 IRF2 IRF4 IRF8 IRS1 IRS2 ISL1 ITGA3 ITGA5 ITGA6 ITGA9 ITGAV ITGB1 ITGB1BP1 ITGB6 ITGB8 ITSN1 ITSN2 JADE1 JAK1 JAK2 JAK3 JMY JUN JUNB JUND KAT2B KAT5 KAT6A KAT7 KCNA1 KCND2 KCNE3 KCNIP2 KCNIP3 KCTD11 KDELR1 KDM1A KDM3A KDM4A KDM4B KDM4C KDM4D KDM5A KDM5B KDR KEAP1 KHDRBS2 KIF26B KIF3A KISS1 KIT KITLG KL KLB KLF10 KLF13 KLF15 KLF16 KLF2 KLF4 KLF5 KLF6 KLF7 KLF8 KLK4 KMT2D KMT2E KNG1 KRAS KREMEN1 KREMEN2 KRT19 KSR1 LAMA5 LAMC1 LAMTOR5 LASP1 LCK LCLAT1 LCOR LEF1 LEP LEPR LETMD1 LGALS1 LGALS3 LGALS8 LIF LIMA1 LIMS2 LIN9 LIPE LMNA LMNB1 LMX1A LOXL2 LPAR1 LPAR2 LPAR5 LPXN LRAT LRP5 LTBP1 LTBP4 LTF LUM LYL1 MACROH2A1 MAD1L1 MAD2L1 MAD2L2 MAF MAFA MAFB MAFG MAFK MAGEA11 MAGEA4 MAGED1 MAML1 MAP1S MAP2K1 MAP2K2 MAP2K3 MAP2K4 MAP2K5 MAP2K6 MAP2K7 MAP3K1 MAP3K10 MAP3K11 MAP3K12 MAP3K14 MAP3K5 MAP3K8 MAP3K9 MAP4K4 MAPK1 MAPK10 MAPK11 MAPK13 MAPK14 MAPK3 MAPK7 MAPK8 MAPK9 MAPKAPK2 MAPKAPK3 MAPT MAT1A MAT2A MAX MAZ MBD1 MBP MBTD1 MC3R MC4R MCAM MCL1 MCRS1 MDM2 MDM4 MECOM MECP2 MED1 MED30 MEF2C MEIS1 MELK MEP1B MERTK MESP2 MET MFN2 MGAT4A MGAT5 MITF MKNK1 MLX MLXIP MLXIPL MMP14 MMP2 MMP9 MNAT1 MNT MORF4L1 MORF4L2 MOV10L1 MPZ MRAS MRTFA MRTFB MSLN MST1 MST1R MSTN MTA2 MTA3 MTBP MTM1 MTOR MTPN MTTP MUC13 MUC16 MUC2 MUC4 MXD1 MXD3 MXD4 MXI1 MYB MYBL2 MYC MYCN MYD88 MYF5 MYF6 MYOC MYOD1 N4BP2L2 NAB2 NACC1 NAP1L1 NCEH1 NCK1 NCOA2 NCOA3 NCOR1 NCOR2 NCSTN NDRG1 NDUFA13 NDUFAF3 NEDD8 NEDD9 NEFL NEK6 NEK7 NELFA NELFB NEU2 NEUROD1 NEUROG1 NEUROG2 NEUROG3 NF2 NFATC2 NFATC3 NFE2L1 NFE2L2 NFE2L3 NFIA NFIC NFIL3 NFIX NFKB1 NFKB2 NFKBIA NFKBIB NFYA NFYB NGF NGFR NHLH2 NINJ1 NKX2-3 NKX2-5 NLRP3 NME1 NME3 NMU NOC2L NOC3L NODAL NOL3 NOS1 NOS2 NOTCH1 NOTCH3 NOTCH4 NOX4 NOX5 NPC1 NPC2 NPFF NPM1 NPPA NQO1 NQO2 NR1D1 NR1H4 NR1I2 NR1I3 NR2E1 NR2F1 NR3C1 NR3C2 NR4A1 NR4A3 NRAS NRF1 NRG1 NRG2 NRIP1 NSA2 NSD1 NTF3 NTRK1 NTRK2 NUAK1 NUBPL NUCB2 NUCLEOLIN NUMB NUMBL NUP107 NUP133 NUP153 NUP98 NUPR1 OBP2B OGA OGT OMA1 OMG ONECUT1 OSGIN1 OSM OSR2 OXSR1 OXT P4HB PACS2 PADI2 PADI4 PAF1 PAPOLA PARG PARK7 PARP1 PARVA PAX3 PAX4 PAX6 PAX7 PAX8 PAXIP1 PBRM1 PCBP1 PCBP2 PCBP4 PCGF2 PCLAF PCM1 PCSK2 PDCD4 PDE3A PDE4D PDE5A PDGFB PDGFD PDIA6 PDLIM2 PDX1 PDYN PEBP4 PECAM1 PEX19 PEX2 PEX5L PFDN5 PFKFB3 PGF PGK1 PGR PHC1 PHF10 PHF21A PHOX2B PIAS1 PIAS2 PIAS4 PIK3CA PIK3CD PIK3R1 PIK3R2 PIK3R3 PIM1 PIM2 PIN1 PITPNA PKD1 PKD2 PKM PLA2G10 PLA2G2A PLA2G2F PLA2G4A PLA2G5 PLAA PLAC8 PLAG1 PLAGL1 PLAU PLCD1 PLCE1 PLCL1 PLD1 PLD2 PLG PLIN1 PLIN5 PLK1 PLK3 PLK4 PLN PLSCR1 PMEPA1 PML PNLIP PNN PNPLA2 PNPLA8 PNPT1 PNRC1 PODXL POLA2 POLDIP3 POLR2A POR POU4F1 POU5F1 PPARA PPARD PPARG PPARGC1A PPARGC1B PPIF PPIG PPM1A PPM1D PPM1L PPP1R15A PPP1R1A PPP1R9B PPP3CA PPP5C PPRC1 PRAME PRC1 PRCC PRDM1 PRDM16 PRDM5 PRDX1 PRDX2 PRKAA2 PRKAB2 PRKACA PRKAG3 PRKAR2A PRKCA PRKCB PRKCD PRKCE PRKCH PRKCI PRKCQ PRKDC PRKG1 PRL PRMT5 PRNP PROC PROK1 PROK2 PRPF19 PRTN3 PSEN1 PSG1 PSIP1 PSMA1 PSMB5 PSMC3 PSMD10 PSMD9 PSME3 PTAFR PTEN PTGDR PTGDR2 PTGDS PTGER1 PTGER2 PTGER4 PTGES PTGES3 PTGFR PTGS2 PTH PTHLH PTP4A1 PTPA PTPMT1 PTPN1 PTPN11 PTPN13 PTPN23 PTPRE PTPRJ PTPRT PTTG1 PURA PYCARD PYHIN1 RAB1B RAB22A RAB7A RABGEF1 RABL6 RAC1 RACK1 RAD23A RAD9A RAE1 RAF1 RALA RALB RAMAC RAP1A RAP1B RAP1GAP RAPGEF1 RARA RARB RARRES2 RASGRF1 RASSF3 RASSF6 RAX RB1 RB1CC1 RBBP5 RBL1 RBL2 RBM38 RBX1 RC3H1 RCE1 RCHY1 RCOR1 REL RELA RELB REM2 REST RET RETN REV3L RFFL RGL1 RGS5 RGS6 RHOA RHOB RHOC RHOH RHOJ RICTOR RIPK1 RIPK2 RIPPLY3 RLIM RNASEH2B RNASEL RND3 RNF126 RNF139 RNF144B RNF17 RNF20 RNF34 ROR1 RORA RPL10 RPL11 RPL22 RPL23 RPL24 RPL7A RPN2 RPS14 RPS25 RPS27 RPS27L RPS6 RPS6KA2 RPS6KA3 RPS6KB1 RPS7 RRAS RRM2B RSF1 RSPO3 RSU1 RTN4 RUNX1 RUNX1T1 RUNX2 RUVBL1 RUVBL2 RXRA RYBP S100A11 S100A4 S100A6 S100A8 S100B S100P S1PR3 SALL2 SAMSN1 SASH1 SAT1 SATB1 SBDS SCAP SCD SCUBE3 SDC2 SDCBP SEC23B SEL1L SELENOS SELP SELPLG SEMA3F SEMA4A SENP1 SERPINA1 SERPINB5 SERPIND1 SERPINE1 SERPINF1 SERPINH1 SETD7 SETDB1 SFRP1 SFRP4 SFTPA1 SFTPA2 SFTPC SGPL1 SGPP1 SH2B2 SH3GLB2 SH3KBP1 SHANK3 SHC1 SHH SHOX SIAH1 SIAH2 SIGLEC7 SIGLEC9 SIM1 SIN3A SIN3B SIRT1 SIRT2 SIX5 SIX6 SKP2 SLC12A6 SLC13A1 SLC19A2 SLC25A13 SLC29A1 SLC30A3 SLC37A4 SLC5A8 SLC9B2 SLCO1B3 SLPI SMAD1 SMAD2 SMAD3 SMAD4 SMAD7 SMARCA1 SMARCA2 SMARCA4 SMARCB1 SMARCE1 SMOC2 SMTNL1 SMURF1 SMURF2 SNAI1 SNCA SNCB SNIP1 SNRPA SNW1 SNX6 SOAT1 SOCS1 SOCS2 SOCS3 SOCS6 SOD1 SOD2 SOX1 SOX11 SOX2 SOX3 SOX5 SOX6 SOX9 SP1 SP2 SP3 SP4 SPARC SPDEF SPHK1 SPHK2 SPOP SPP1 SPRED2 SPRR3 SPRY1 SPRY2 SPRY4 SPTAN1 SPTBN1 SPTBN4 SPTLC2 SQSTM1 SRC SRCAP SREBF1 SREBF2 SRF SRI SRRT SRSF2 SRSF3 SRY SSPN SSRP1 ST8SIA1 STAT1 STAT3 STAT4 STAT5A STAT5B STAT6 STK11 STOX1 STUB1 SUB1 SUFU SULT1E1 SUPT16H SUV39H1 SUZ12 SVIL SYF2 SYNM SYVN1 TAB1 TAB2 TAC1 TACC3 TADA3 TAF4 TAF6 TAF7L TAL1 TANK TARDBP TASP1 TBK1 TBL1X TBL1XR1 TBP TBX1 TBX2 TBX5 TCF12 TCF21 TCF3 TCF4 TCF7L2 TCOF1 TCP1 TDO2 TERT TET2 TFAM TFAP2A TFAP2C TFAP4 TFDP1 TFDP2 TFE3 TFEC TFF1 TFF2 TFPI TFRC TGFA TGFB1 TGFB1I1 TGFB3 TGFBR1 TGFBR2 TGM2 THBS4 THEM4 THG1L THOC1 THPO THRA THRB TIA1 TIAM2 TICAM1 TIMP3 TLCD3A TLE1 TLR4 TLR7 TLX1 TMBIM6 TMEM123 TMEM8B TNC TNF TNFAIP2 TNFRSF11A TNFRSF17 TNFRSF4 TNFRSF9 TNFSF10 TNFSF11 TNFSF12 TNFSF13 TNFSF13B TNRC6A TOB1 TOM1L1 TOP1 TOP3A TOPBP1 TOPORS TOR2A TOX TP53 TP53INP1 TP63 TP73 TPPP2 TPSD1 TRA2B TRAF2 TRAF3 TRAPPC9 TRDN TREM1 TRH TRIB1 TRIB3 TRIM24 TRIM29 TRIM39 TRPV1 TRRAP TSC1 TSC2 TSC22D1 TSC22D3 TSG101 TSPYL2 TTC5 TTR TWIST1 TWIST2 TWSG1 TXN TXNIP TXNRD1 TYMS U2AF2 UACA UBA1 UBA3 UBE2D1 UBE2D2 UBE2D3 UBE2E1 UBE3A UBE4B UBN1 UCHL1 UCHL3 UCN3 UGCG UIMC1 UPF1 USE1 USF1 USP11 USP22 USP7 UXT VCP VEGFA VEGFC VHL VIP VPS4B VRK2 VTN WDR13 WDR5 WDR82 WDTC1 WEE1 WFS1 WNK1 WNT1 WNT16 WNT2 WNT3 WNT3A WRN WT1 WWC1 WWOX WWTR1 XBP1 XDH XIAP XPA YAP1 YBX1 YEATS4 YES1 YWHAG YWHAQ YWHAZ YY1 YY2 ZAP70 ZBTB10 ZBTB16 ZBTB17 ZBTB5 ZBTB7A ZBTB7C ZBTB8A ZC3H12A ZEB1 ZFP36 ZFYVE16 ZFYVE9 ZIC2 ZMAT3 ZNF148 ZNF217 ZNF346 ZNF451 ZNF613 ZNF652 ZYX
